Paper: PMC12502391
Source: Rummagene, which extracts columns of genes from supplementary tables. Genes are given as human symbols even where the study used another organism, and not in the table's order.

Column: 13006_2025_Article_770.nxml-Table_2-Unnamed_0; 13006_2025_770_MOESM1_ESM.docx-0-Unnamed_0
Genes (11): IL10, IL13, IL17A, IL18, IL2, IL22, IL27, IL4, IL5, IL6, IL9
